Paper: PMC6794406
Gene lists read by software from the paper's tables and supplementary files (Rummagene). Names were converted to human gene symbols, whatever the organism studied; row order is not kept.

Column: fpls-10-01208.nxml--Subunit
Genes (9): POLA1 POLD1 POLE POLH POLK POLL POLQ REV1 REV3L
